Paper: PMC5448068
Source: Rummagene, which extracts columns of genes from supplementary tables. Genes are given as human symbols even where the study used another organism, and not in the table's order.

Column: MI2017-9467819.nxml--Short_name
Caption: of the differentially expressed plasma proteins in the Mecp2-308 female model is shown in **Table 2**  Biological functions and APR role of the differentially expressed plasma proteins in the Mecp2-308 female mouse modelTRFEALBUKNG1FETAMBL2APOA1A1ATCD5LA2MVTDB
Genes (7): KNG1, SERPINA1, CD5L, AFP, APOA1, A2M, MBL2
